Gene lists read by software from the paper's tables and supplementary files (Rummagene). Names were converted to human gene symbols, whatever the organism studied; row order is not kept.

Genes (50): STK38 HCN2 TTN HLA-DQB1 MIEF1 SUPT6H PRB1 PDE6A APC KCNQ3 RBBP7 PLEC HRNR GOLGA6L4 FOXD4L3 PEX5L NBEA COL8A2 NPIPB3 PLET1 ZNF333 FLG MASP2 HTT PRAMEF33 SH3BP2 DHRS4L2 CTTNBP2 SLC35G6 ACAN VWA1 B4GALNT2 NIPSNAP3A ALDH18A1 COL7A1 WASHC1 NOL3 TROAP CPA6 CCDC40 EXOC6B REV3L RASA4 VPS13C SERPINB3 FOXD4 F9 MUC4 SLC39A5 NODAL
Column: 41431_2020_770_MOESM3_ESM.xlsx-Table_S21-Unnamed_7
Caption: de novo candidates. This resulted in 67 candidate DNMs across all 5 trios (Table **S21**)  Table S21

Genes (42): HBG1 EPPK1 KRTAP9-7 POTEH DMBT1 ZXDA HRNR MUC4 NBPF12 NBPF10 LGALS9B RGPD4 GOLGA6D C4A CLEC18C ASAH2 NUTM2A PWP2 GOLGA8N POTEI PRAMEF18 MUC20 KRT81 KRTAP9-6 TRIM43 LRRC37A NPIPA2 NEB NPIPB11 OPN1LW TBC1D3B NPIPB8 PGA3 MUC12 ANKRD36 GOLGA8A NBPF20 ZAN SPANXC FCGBP GOLGA8B GOLGA6C
Column: 41431_2020_770_MOESM5_ESM.xlsx-genes_pLI-Table_S24
Caption: including two known genes associated with ID and four other OMIM morbid genes (Table **S24**)  Table S24

Genes (79): TRIO KCTD7 WDR26 PEX7 FMN2 DIP2B ARID1B DMD ACSF3 RLIM POLG OTUD6B SHROOM4 MAN1B1 MOCS1 COL4A1 KCNQ2 ARHGEF9 TAF2 MLC1 BBS5 MBTPS2 ACO2 PEX5 IFT81 TRAPPC9 EIF4A3 L1CAM LIG4 INPP5E FTCD DPH1 RTEL1 CHD1 PPP2R5C NPC1 NR2F1 PCNT CTBP1 CCDC88C CDH15 PCLO GUSB TMLHE NSUN2 HRAS CLN8 PAX8 SLC6A3 GABRB3 EEF1A2 RNASEH2A CKAP2L TBC1D7 HDAC4 TANC2 MAGT1 EHMT1 KIF1A CBS TFAP2A MICU1 CRLF1 CSPP1 VPS53 SUMF1 AP5Z1 ANKLE2 TBCD AP3D1 ATR KCNQ3 CNNM2 PACS1 SHANK3 COL4A2 ASXL2 NFATC1 ARFGEF2
Column: 41431_2020_770_MOESM2_ESM.xlsx-Table_6b_SVs_Affected_Genes-Unnamed_4
Caption: Table S6B

Genes (212): NPIPA2 LOC102724197 GOLGA8R EIF3CL OPN1MW SPAG11A POTEH TRAPPC10 PDE4DIP TEX28 GOLGA8G GRAPL CRYAA TBC1D3K GTPBP6 RGPD6 NPIPB13 PLGLB2 PLCXD1 CAMTA1 ANXA8L1 RGPD5 STRC RBMY1D C2orf78 NBPF4 CSF2RA ZNG1F IKBKG NAIP CATSPER2 PRR20C HSFY1 SMN1 POLR2J3 NSF TRIM49D1 PDPK1 ARL17A TBC1D3 GOLGA8O RGPD1 NBPF10 SPDYE2 XG SULT1A3 GOLGA6C CCDC200 TBC1D3I LOC102723475 ASMT WHR1 MTLN DAZ2 CES1 TRIM73 SPAG11B BPY2C CD99 ANKRD20A1 C4A TCP11X2 LOC102724594 SRGAP2 GOLGA8A SMN2 BPY2 LRRC37A2 EPPK1 RBMY1A1 GTF2H2 NBPF6 SHOX DHRSX AKAP17A RUMY3 OR2A1 GOLGA6B KCNE1 NPIPB5 MALL GOLGA8T BOLA2 CKMT1B PRY DAZ4 PPP2R3B P2RY8 OR4M2 ARL17B GAGE12F DMRTC1 POTEB POTEG HSF2BP VAMP7 LRRC37A SPDYE2B SPANXA2 PRY2 DMBT1 TMLHE SSX2B ZBED1 PLA2G10 RGPD8 PGA5 U2AF1 NBPF14 GTF2I GAGE1 CR1 OR2A42 TBC1D3B NUTM2A NCF1 IL9R TBC1D3D TCAF2 GOLGA8Q RASA4 DCAF5 NBPF20 DAZ1 DMRTC1B HIC2 CBS PLGLB1 RMND5A EIF3C EPN2 DNMT3L NPIPB12 GOLGA8N NPIPB3 GRAP PWP2 POTEB2 GTF2H2C C4B RBMY1J RASA4B NBPF19 POTEI CLEC18C BOLA2-SMG1P6 NOMO2 ASMTL RGPD2 BPY2B RBMY1B NOMO3 NXF2B PPIP5K1 TBC1D3G CHRFAM7A OCLN NBDY GOLGA8F CNTNAP3B ANXA8 LGALS9B CRLF2 SPRY3 MRPL23 GOLGA6D NPIPA7 NXF2 ICOSLG TBC1D3H GPAT2 TTC34 LIMS4 TRIM49C GOLGA6A LOC102724023 RUMY4 FAM156B SSX2 RSPH10B RHOXF1 PRODH HLA-DRB5 SMIM11 RBMY1E GOLGA8J NPIPB8 OPN1MW2 CNTNAP3 NOTCH2NLA TBC1D3L LIMS3 NPIPB9 GTF2IRD2 DAZ3 FAM156A NPIPB4 ANKRD36B NPIPA8 NPIPA3 NDUFA6 IL3RA OPN1LW RSPH10B2 POTEM SIK1 SIRPB1 CLEC18A SERF1B GOLGA8B POTEB3 LPA
Column: 41431_2020_770_MOESM6_ESM.xlsx-uncovered_genes_table_illumina-Table_S25
Caption: covered by SRS (no coverage for more than 10% of the coding sequence; Table **S25**)  Table S25

Genes (6): TBKBP1 ABCC8 LIPI MFAP3 GPR52 CNOT1
Column: 41431_2020_770_MOESM1_ESM.docx-1-Gene; 41431_2020_770_MOESM1_ESM.docx-29-Gene
Caption: [23], and methylome analysis [26], which had not resulted in a molecular diagnosis (Table **S1**)  Supplemental Materials

Genes (8): TXNDC2 GOLGA6L22 GOLGA6L6 ENTPD2 ZNF77 PRB4 GARIN5B PRH1
Column: 41431_2020_770_MOESM1_ESM.docx-28-Gene_name
Caption: [23], and methylome analysis [26], which had not resulted in a molecular diagnosis (Table **S1**)  Supplemental Materials

Paper: PMC8115091
